Paper: PMC8694476
Source: Rummagene, which extracts columns of genes from supplementary tables. Genes are given as human symbols even where the study used another organism, and not in the table's order.

Column: pone.0261633.s003.xlsx-samples-name
Caption: Additional statistical testing was performed for RNA-seq analysis as outlined in the caption for **S1 Table**  RNA-seq analysis of poly-A-isolated RNA in Epcam-sorted KPC tumor cells from d21 tumors resected from Pf4-Cre and Dicer1fl/fl/Pf4-Cre mice.Shown are the summary of total RNAs, mRNAs ranked by fold change, raw read counts, normalized read counts, rlog conversions, sample list, mRNAs by Ensembl ID, and predicted platelet miRNAs targeting the significantly increased mRNAs. Shown in the mRNAs ranged by fold change page (KO vs. WT) are Ensembl ID (A), gene symbol (B), Biotype (C) Chromosome (D), Gene description (E), Human homolog gene symbol (F), base Mean (G), log(2) fold change for KO (Dicer1fl/fl/Pf4-Cre) relative to WT (Pf4-Cre) (H), lfcSE (I), stat(J), raw p-value (K), and the log adjusted binomial p-value ranking statistic (L). Genes selected for protein expression analysis (Fig 4) are highlighted in yellow in the KO vs. WT table. ‘Dicer1 from Rowley et al’ shows the results of miRNet search for predicted miRNAs targeting the 548 significantly increased mRNAs in tumor cells (symbol, embl, entrez) in this study, then filtered for the top 44 miRNAs depleted in platelets from Dicer1fl/fl/Pf4-Cre mice compared to controls [52]. Search criteria were the list of mRNA embl IDs, and the selected species was Mus musculus. ‘miR from Sunderland’ shows the results of miRNet search for predicted miRNAs, filtered for the top 50 miRNAs enriched in human platelets as compiled in [55], targeting the 548 significantly increased mRNAs in tumor cells (symbol, embl, entrez) in this study. Search criteria were the list of mRNA embl IDs, and the selected species was Mus musculus.(XLSX)  Click here for additional data file
Genes (7): ACKR2, C2, C3, C6, DIO2, DIO3, MAB21L3
